Paper: PMC5809480
Gene lists read by software from the paper's tables and supplementary files (Rummagene). Names were converted to human gene symbols, whatever the organism studied; row order is not kept.

Column: 41598_2018_21121_MOESM1_ESM.docx-0-Supplementary_Table_S1_Primer_sequences_for_RT-PCR
Caption: γ-secretase inhibitor that indirectly inhibits the Notch signaling pathway. As shown in Supplementary Fig. **S1a**  Supplementary Information
Genes (7): ALB, CD44, CYP3A4, DNMT1, DNMT3B, GAPDH, WNT3A

Column: 41598_2018_21121_MOESM1_ESM.docx-1-Supplementary_Table_S2_6
Caption: γ-secretase inhibitor that indirectly inhibits the Notch signaling pathway. As shown in Supplementary Fig. **S1a**  Supplementary Information
Genes (35): ALDH3A1, ALDH3A2, BRD2, CFAP20DC, DDX3Y, DHRS7B, DIAPH2, DIP2B, EIF1AY, FHIT, GMDS, HLA-DQA1, HLA-DQB1, JAK2, KCNJ12, LIPT1, MAP2K3, MCF2, MCOLN1, NLGN4Y, NTM, PSORS1C1, RPS4Y1, RPS4Y2, SMG6, SPECC1, SRY, ST8SIA2, TMEM11, TSPY1, TSPY4, USP22, UTRN, ZFR, ZFY
